Paper: PMC10783065 (part 1 of 2)
Source: Rummagene, which extracts columns of genes from supplementary tables. Genes are given as human symbols even where the study used another organism, and not in the table's order.

Column: spectrum.03010-23-s0001.xlsx-Confident_phosphosites-Unnamed_1
Caption: a total of 50 viral proteins that were phosphorylated during the infection of PRV (**Table S2**)  spectrum.03010-23-s0002.docxPotential phosphorylated PRV proteins  Click here for additional data file
Genes (2286): AAAS, AAGAB, AASDH, AATF, ABCB1, ABCB6, ABCC1, ABCC2, ABCC3, ABCC4, ABCD3, ABCF1, ABCF2, ABCF3, ABI1, ABL2, ABLIM1, ABR, ABRAXAS1, ACACA, ACAT2, ACBD5, ACIN1, ACLY, ACSS2, ACTB, ACTG1, ACTN2, ACTR10, ADAM17, ADAT1, ADD3, ADNP, ADPRS, ADRM1, AFDN, AFF4, AGFG1, AHCTF1, AHNAK, AHNAK2, AIFM1, AIMP1, AIMP2, AJUBA, AK5, AKAP12, AKAP13, AKAP8, AKAP8L, AKIRIN2, AKR7A2, AKT1S1, ALDH3A2, ALDOA, ALS2, ALYREF, AMFR, AMMECR1L, AMPD2, ANAPC1, ANAPC4, ANKFY1, ANKIB1, ANKMY2, ANKRD11, ANKRD17, ANKRD27, ANKRD50, ANKS1A, ANKS4B, ANKZF1, ANLN, ANP32A, ANXA1, ANXA13, ANXA2, ANXA4, ANXA8, AP1AR, AP1G2, AP1S1, AP2M1, AP3D1, APBB2, APC, APEX1, API5, APOBEC3B, AQR, ARAP3, ARCN1, ARFGAP1, ARFGAP2, ARFGAP3, ARFGEF1, ARFGEF2, ARFIP1, ARG2, ARGLU1, ARHGAP1, ARHGAP12, ARHGAP17, ARHGAP21, ARHGAP23, ARHGAP29, ARHGAP35, ARHGAP39, ARHGAP5, ARHGDIA, ARHGEF1, ARHGEF11, ARHGEF12, ARHGEF16, ARHGEF17, ARHGEF18, ARHGEF2, ARHGEF5, ARHGEF7, ARID2, ARID3A, ARID5B, ARL6IP4, ARL6IP6, ARMC10, ARPIN, ARPP19, ARVCF, ASAP2, ASB3, ASH2L, ASMTL, ASNS, ATAD1, ATAD2, ATE1, ATF2, ATF7, ATG16L2, ATG2B, ATG4A, ATG4B, ATG9A, ATN1, ATP2A2, ATP2B1, ATP5F1C, ATP6V0A2, ATP7A, ATRX, ATXN1, ATXN10, ATXN1L, ATXN2, ATXN2L, ATXN7L3B, AVEN, AXIN1, BABAM1, BACH1, BAG1, BAG2, BAG6, BAIAP2, BAIAP2L1, BAIAP2L2, BANF1, BAP1, BASP1, BAZ1A, BAZ1B, BAZ2A, BBX, BCAM, BCAR3, BCCIP, BCL11A, BCL2L13, BCL7A, BCL7C, BCL9L, BCLAF1, BDP1, BET1, BET1L, BHMT, BICC1, BICD2, BIN1, BLM, BLOC1S3, BLTP1, BLTP3B, BMP2K, BNIP2, BNIP3, BNIP3L, BOD1L1, BOLA1, BOP1, BORCS6, BORCS7, BPTF, BRAF, BRAP, BRD1, BRD2, BRD3, BRD4, BRD7, BRD8, BRF1, BRF2, BRPF1, BRWD1, BSG, BTAF1, BTBD10, BTF3, BUB1, BUB1B, BUD13, BYSL, BZW1, BZW2, C1QBP, C2CD5, CABLES1, CACHD1, CACNB3, CAD, CADPS, CALD1, CALU, CAMK2D, CAMSAP1, CAMSAP2, CAMSAP3, CAND1, CANX, CAPZA2, CARHSP1, CARMIL1, CASC3, CASK, CASKIN2, CASP6, CASP7, CAST, CAV2, CAVIN3, CBARP, CBFB, CBL, CBX1, CBX3, CBX4, CBX5, CBX8, CBY1, CC2D1A, CC2D1B, CCAR1, CCDC117, CCDC12, CCDC186, CCDC25, CCDC43, CCDC6, CCDC86, CCDC88C, CCDC9, CCDC92, CCDC97, CCNB2, CCNH, CCNL1, CCNL2, CCNYL1, CCT2, CCT4, CCT7, CCZ1, CD276, CD2AP, CD2BP2, CD46, CDA, CDC23, CDC25C, CDC26, CDC37, CDC42BPA, CDC42EP1, CDC5L, CDCA8, CDCP1, CDH6, CDK1, CDK11B, CDK12, CDK13, CDK18, CDK2, CDK6, CDK7, CDK9, CDKN2AIP, CDR2L, CDS2, CDYL, CEACAM1, CEBPZ, CELSR1, CENPA, CENPF, CENPT, CENPV, CEP170, CEP170B, CEP192, CEP55, CEP76, CERS2, CERT1, CETN2, CFAP36, CFAP97, CFDP1, CFL1, CGN, CGNL1, CHAF1A, CHAF1B, CHAMP1, CHCHD3, CHCHD6, CHD1, CHD1L, CHD2, CHD4, CHD7, CHEK1, CHERP, CHFR, CHMP2B, CHMP3, CHMP7, CHORDC1, CHRAC1, CHTF18, CIC, CINP, CIRSR, CIT, CKAP4, CLASP1, CLASP2, CLASRP, CLCN1, CLCN6, CLCN7, CLDN1, CLDN3, CLDN4, CLDN8, CLGN, CLINT1, CLIP1, CLIP2, CLK2, CLK3, CLMN, CLNS1A, CLPTM1L, CLTA, CLUH, CMIP, CMTM4, CNBP, CNEP1R1, CNN2, CNNM4, CNOT1, CNP, COBL, COBLL1, COG4, COIL, COL17A1, COMT, COPA, COPB2, COPE, COPS3, COPS7A, COTL1, COX4I1, CP, CPD, CPNE1, CPSF2, CPSF6, CPSF7, CRACDL, CRAMP1, CRIP2, CRK, CRKL, CRTC1, CRTC2, CRYAB, CRYBG1, CRYBG2, CSDC2, CSDE1, CSNK1D, CSNK2A1, CSRP1, CSTF3, CTDSPL2, CTNNA1, CTNNB1, CTNND1, CTPS1, CTPS2, CTR9, CTRC, CTTN, CTTNBP2, CTTNBP2NL, CTU2, CUL4B, CWC22, CWC25, CXXC1, CYB561, CYB5R3, CYP20A1, CYSRT1, DACH1, DAG1, DAZAP1, DBI, DBN1, DBNL, DBR1, DCAF1, DCAF10, DCAF5, DCAF6, DCBLD2, DCDC2, DCK, DCLRE1C, DCP1A, DCTN2, DCTN6, DCUN1D4, DDA1, DDI2, DDX1, DDX10, DDX17, DDX18, DDX19B, DDX20, DDX21, DDX23, DDX3X, DDX41, DDX42, DDX46, DDX47, DDX5, DDX52, DDX54, DDX55, DEF8, DEK, DENND1A, DENND1B, DENND2B, DENND4B, DENND4C, DENND5B, DENR, DFFA, DGCR8, DHCR7, DHX29, DHX8, DHX9, DIDO1, DIP2B, DIS3, DKC1, DLAT, DLG1, DLG5, DLGAP1, DLGAP4, DLGAP5, DMAP1, DMTN, DMXL1, DMXL2, DNAH1, DNAJB14, DNAJB2, DNAJC17, DNAJC2, DNAJC21, DNAJC8, DNAJC9, DNM1L, DNM3, DNMT1, DNPH1, DNTTIP1, DNTTIP2, DOCK4, DOCK6, DOCK8, DONSON, DOP1B, DOT1L, DPF2, DPH7, DPY19L1, DR1, DSG2, DSN1, DST, DTD1, DTL, DTNA, DTX3L, DUS3L, DUSP19, DUSP9, DUT, DXO, DYNC1LI1, DYNC1LI2, DYNLT2B, DYRK1A, DZANK1, EAF1, EAPP, EBAG9, ECD, ECE2, ECT2L, EDC3, EDC4, EEA1, EEF1AKMT2, EEF1B2, EEF1D, EEF2, EEF2K, EEIG2, EFL1, EFR3A, EFTUD2, EGFR, EGLN1, EHBP1, EHBP1L1, EHD2, EHMT1, EHMT2, EI24, EIF1AD, EIF2A, EIF2AK2, EIF2AK3, EIF2B3, EIF2B5, EIF2D, EIF2S2, EIF3A, EIF3B, EIF3D, EIF3E, EIF3G, EIF3H, EIF3J, EIF4A3, EIF4EBP2, EIF4EBP3, EIF4ENIF1, EIF4G1, EIF4G2, EIF4H, EIF5, EIF5B, ELAC2, ELF1, ELOA, ELP5, EMD, EME1, EML1, EML3, EML4, ENO1, ENOPH1, ENSA, EP400, EPB41, EPB41L2, EPB41L4A, EPHA2, EPN2, EPRS1, EPS15, EPS15L1, EPS8, EPS8L2, EPS8L3, ERBB3, ERBIN, ERC1, ERCC1, ERCC3, ERCC6L, ERF, ERRFI1, ESF1, ESPL1, ESS2, ESYT2, ETS1, EXOC1, EXOC4, EXOSC10, EXOSC5, EZH2, EZR, F11R, FAF1, FAM110B, FAM110C, FAM114A1, FAM114A2, FAM117B, FAM120A, FAM133B, FAM135A, FAM169A, FAM193A, FAM193B, FAM219B, FAM234A, FAM241A, FAM53C, FAM76B, FAM89A, FAM91A1, FANCD2, FARP1, FASN, FBXL17, FBXO2, FBXO22, FBXO42, FBXW11, FCHO2, FDXR, FERMT2, FGD6, FHOD1, FILIP1L, FIP1L1, FKBP15, FKBP4, FKBP5, FKBP8, FKBPL, FLCN, FLII, FLNB, FLRT2, FLVCR1, FMNL1, FMNL2, FNBP1, FNBP4, FNDC3B, FOS, FOSL2, FOXK1, FOXK2, FOXO1, FOXP1, FRA10AC1, FRMD4A, FRMD6, FRMD8, FRYL, FTL, FTO, FTSJ3, FUBP1, FUNDC2, FUS, FXR1, FXR2, FZD6, G3BP1, G3BP2, G6PD, GAB1, GABPA, GANAB, GAPDH, GAPVD1, GAREM1, GAS2L1, GATAD2A, GATAD2B, GCC1, GCC2, GCLM, GEM, GEMIN5, GEMIN6, GFPT1, GGA1, GGA2, GGA3, GIGYF1, GIGYF2, GIT1, GLCCI1, GLUD1, GLYR1, GMDS, GMEB2, GMPS, GNAS, GNG12, GNL1, GNL3, GNL3L, GNPTAB, GOLGA1, GOLGA2, GOLGA4, GOLM1, GOLM2, GOLPH3L, GORASP1, GORASP2, GOT1, GPALPP1, GPAT3, GPATCH8, GPHN, GPKOW, GPN1, GPR39, GPS1, GPSM1, GPX4, GRAMD1B, GRAMD2B, GRB7, GRIP1, GRIPAP1, GRK2, GRK5, GRWD1, GSE1, GSK3B, GSPT1, GSS, GTF2E2, GTF2F1, GTF2F2, GTF2I, GTF3C1, GTF3C4, GTPBP1, GTPBP4, GYG2, GYS1, GZF1, H1-3, H1-4, H2AX, H2BC11, H3-3A, H3C6, HABP4, HACD3, HAT1, HAUS6, HAUS7, HBS1L, HDAC1, HDAC2, HDAC6, HDAC7, HDAC9, HDGF, HDGFL2, HDGFL3, HDLBP, HEATR6, HEBP2, HECTD1, HECTD4, HELB, HELLS, HELZ, HERC1, HEXIM1, HEXIM2, HID1, HIPK1, HIRIP3, HMBOX1, HMGA1, HMGA2, HMGB1, HMGCR, HMGN1, HMGN3, HMGN4, HMGN5, HMMR, HMOX1, HNF1B, HNF4G, HNRNPA0, HNRNPA1, HNRNPA2B1, HNRNPA3, HNRNPC, HNRNPD, HNRNPF, HNRNPH1, HNRNPK, HNRNPL, HNRNPM, HNRNPR, HNRNPU, HNRNPUL1, HOMER3, HP1BP3, HSD17B4, HSF1, HSP90AA1, HSP90AB1, HSPA1B, HSPA4, HSPA4L, HSPA5, HSPA8, HSPB1, HSPB6, HSPB8, HSPBP1, HSPH1, HTATSF1, HTT, HUWE1, IBTK, IFIT5, IFT38, IFT46, IFT54, IGF2BP2, IGF2BP3, IGF2R, IKBKB, IKBKG, IL1RAP, ILF2, ILF3, ILK, ILKAP, IMMT, IMPA1, INCENP, INO80B, INTS12, INTS3, INTS6, INTS9, IQGAP1, IQGAP2, IRAK3, IRF2BP1, IRF2BP2, IRF3, IRF9, IRGQ, ITGA3, ITGA6, ITGB4, ITPR3, ITPRID2, ITSN2, IWS1, JADE1, JMJD1C, JMY, JPT1, JPT2, JUNB, JUND, KANK1, KANK2, KAT7, KATNA1, KCMF1, KCNAB2, KCTD12, KCTD3, KDM2A, KDM2B, KDM5A, KDM5C, KHDRBS1, KHSRP, KIAA0513, KIAA1217, KIAA1671, KIDINS220, KIF1B, KIF1C, KIF20A, KIF21A, KIF23, KIF2A, KIF4A, KIFAP3, KLC1, KLC2, KLC3, KLC4, KLF13, KLHDC4, KLHDC7A, KLHL22, KMT2A, KMT2B, KMT2C, KNOP1, KPNA3, KPNA6, KRI1, KRT18, KRT7, KRT8, KRT80, KTN1, L3MBTL1, LAD1, LAGE3, LAMP2, LAMTOR1, LAMTOR5, LARP1, LARP1B, LARP4, LARP4B, LAS1L, LAT2, LATS2, LBH, LBR, LDHA, LDLRAP1, LEMD3, LENG8, LEO1, LETM1, LIG3, LIMA1, LIMCH1, LIMD1, LIN37, LIPI, LLGL1, LLGL2, LMF2, LMNA, LMNB1, LMNB2, LMO7, LMTK2, LNPEP, LPGAT1, LPIN2, LPP, LRATD2, LRP2, LRPAP1, LRRC1, LRRC47, LRRFIP1, LRRFIP2, LRSAM1, LRWD1, LSM14A, LSM14B, LSP1, LSR, LSS, LTV1, LUC7L, LUZP1, LYAR, LYSMD1, LYST, LZTS3, MACF1, MACO1, MACROH2A1, MAD2L1BP, MADD, MAEA, MAGI3, MAK16, MAP1B, MAP1S, MAP2, MAP2K2, MAP2K4, MAP3K1, MAP3K2, MAP3K20, MAP3K21, MAP3K7, MAP4K4, MAP4K5, MAP7, MAP7D1, MAPK14, MAPK1IP1L, MAPK3, MAPK8, MAPKAP1, MAPRE2, MARCHF7, MARCKSL1, MARK2, MARK3, MARS1, MAST4, MATR3, MAX, MBD2, MBD3, MBLAC1, MBOAT4, MBOAT7, MCC, MCCD1, MCFD2, MCM2, MCM3, MCM3AP, MCM4, MCM6, MCM7, MCM9, MCRS1, MDC1, MDFIC, MDH1, MDN1, MECOM, MECP2, MECR, MED1, MED12, MED13, MED14, MED17, MED18, MED24, MED26, MEF2D, MELK, MEN1, MEPCE, MESD, METAP2, METTL1, METTL14, MFAP1, MFF, MFSD1, MFSD6, MIA2, MIA3, MIB2, MICAL1, MICALL1, MIDEAS, MIEF1, MIER1, MINDY1, MINK1, MIOS, MIS18A, MISP, MKI67, MKNK1, MKRN2, MLF2, MLH1, MLLT1, MNMIP1, MOB4, MON1B, MON2, MORC2, MOSPD2, MPDZ, MPHOSPH8, MPP7, MPRIP, MRE11, MRPL23, MRPS2, MRTFB, MSANTD2, MSH6, MTBP, MTCL1, MTDH, MTFR1, MTFR1L, MTM1, MTMR10, MTMR12, MTMR14, MTMR9, MTOR, MTREX, MTX2, MVD, MYADM, MYBBP1A, MYCBP2, MYEF2, MYH14, MYO10, MYO15B, MYO19, MYO1E, MYO5A, MYO5B, MYOF, N4BP1, NAA10, NAA15, NAA30, NAA50, NAB1, NADK, NAF1, NANS, NAP1L1, NAP1L4, NAV1, NBEAL2, NBN, NCAPD2, NCAPG, NCAPH, NCBP1, NCBP2, NCBP3, NCK1, NCKIPSD, NCOA2, NCOA5, NCSTN, NDRG1, NDRG2, NDRG3, NDUFV3, NEDD4, NEDD4L, NEK1, NEK3, NEK4, NEK9, NELFB, NELFE, NEMF, NES, NET1, NEXN, NFATC2, NFATC2IP, NFIA, NFIB, NFIC, NFX1, NFXL1, NFYA, NGDN, NGEF, NHERF1, NHERF2, NHSL1, NHSL3, NIBAN2, NIFK, NIPBL, NISCH, NKAP, NKTR, NMD3, NME1, NOB1, NOC2L, NOL8, NOLC1, NONO, NOP2, NOP56, NOP58, NOP9, NOS1AP, NOSIP, NPEPPS, NPM1, NPM3, NPNT, NQO1, NR3C1, NRBF2, NRBP1, NRBP2, NRDC, NRIP1, NSD2, NSD3, NSF, NSFL1C, NSL1, NSRP1, NSUN2, NTPCR, NUB1, NUCKS1, NUCLEOLIN, NUDC, NUDCD1, NUDT3, NUDT5, NUF2, NUFIP2, NUMA1, NUMB, NUMBL, NUP107, NUP133, NUP153, NUP188, NUP62, NUP85, NUP88, NUP93, NUP98, OBI1, OCLN, ODAD4, OGA, OGFOD1, OGFR, OPTN, ORC1, OSBP, OSBPL11, OSBPL3, OSBPL7, OSBPL8, OSTF1, OTUB1, OTUD7B, OXSR1, P4HA1, PA2G4, PABIR2, PABPC4, PABPC5, PACSIN2, PACSIN3, PAF1, PAFAH1B2, PAG1, PAGR1, PAICS, PAK2, PAK4, PALLD, PALS1, PAN2, PANK2, PARD3, PARD3B, PARD6B, PARG, PARN, PARP8, PARVA, PASK, PATJ, PAWR, PAXBP1, PAXX, PBDC1, PBK, PBRM1, PBXIP1, PCBD1, PCF11, PCGF6, PCM1, PCNP, PCYT2, PDAP1, PDCD11, PDCD4, PDCD5, PDCL3, PDE4D, PDE5A, PDHA1, PDLIM1, PDLIM2, PDLIM5, PDLIM7, PDPK1, PDS5B, PDXDC1, PDZK1, PEA15, PEAK1, PEAK3, PELP1, PEX1, PEX14, PEX19, PEX3, PFDN2, PFKFB2, PFKFB3, PFKL, PGAM1, PGK1, PGM2, PGRMC1, PGRMC2, PHACTR2, PHAX, PHC3, PHF10, PHF3, PHF8, PHIP, PHKB, PHYHIPL, PI4K2A, PI4KB, PIEZO1, PIGB, PIK3AP1, PIK3C2A, PIK3C3, PINX1, PITPNM2, PJA1, PKD2, PKM, PKN1, PKN2, PKP2, PKP3, PKP4, PLAA, PLCG1, PLD2, PLEKHA1, PLEKHA2, PLEKHA5, PLEKHA6, PLEKHA7, PLEKHF2, PLEKHG3, PLEKHH2, PLEKHO1, PLEKHS1, PLXDC2, PLXNB2, PNISR, PNKP, PNN, POGK, POGZ, POLD3, POLDIP2, POLR1A, POLR1G, POLR2M, POLR3C, POLR3E, POLR3G, POM121C, POR, POU2F1, PPFIA1, PPFIA3, PPFIBP1, PPHLN1, PPIG, PPIL1, PPIL4, PPIP5K2, PPL, PPM1G, PPM1H, PPME1, PPP1CA, PPP1R12C, PPP1R13L, PPP1R18, PPP1R1A, PPP1R2, PPP1R21, PPP1R3D, PPP1R7, PPP1R8, PPP1R9B, PPP2R3A, PPP2R5A, PPP2R5D, PPP3CA, PPP4R3A, PPP6R3, PRAM1, PRCC, PRDM2, PRKAA1, PRKAB1, PRKAB2, PRKACA, PRKAG2, PRKAR1A, PRKAR2A, PRKCD, PRKCH, PRKD1, PRKD2, PRKD3, PRKRA, PRMT3, PRMT6, PROSER1, PRPF3, PRPF38A, PRPF40A, PRPF8, PRPSAP2, PRR12, PRR14, PRR5, PRR5L, PRRC2A, PRRC2B, PRRC2C, PRRG4, PRUNE1, PSD4, PSEN1, PSEN2, PSIP1, PSMA3, PSMA5, PSMC1, PSMC3, PSMD1, PSMD4, PSMD9, PSME3, PSME4, PSMF1, PTBP1, PTBP3, PTDSS1, PTDSS2, PTGES3, PTK2, PTMA, PTMS, PTPA, PTPN1, PTPN12, PTPN13, PTPN14, PTPN2, PTPN21, PTPN3, PTPRA, PTRH2, PUM1, PUM2, PURB, PUS7, PUS7L, PWP1, PWP2, PXN, QPCTL, QSER1, R3HDM1, R3HDM2, RAB11FIP5, RAB2A, RAB34, RAB3GAP2, RAB7A, RAB9A, RABEPK, RABGAP1, RABGAP1L, RABGEF1, RABGGTB, RABL6, RACGAP1, RAD18, RAD21, RAD23B, RAD50, RAF1, RALBP1, RALGAPA1, RALGAPA2, RALY, RAMAC, RAN, RANBP1, RANBP2, RANBP3, RANBP9, RANGAP1, RAP1B, RAPGEF6, RAPH1, RASSF8, RB1, RB1CC1, RBBP4, RBBP5, RBBP6, RBBP7, RBBP8, RBFOX2, RBL1, RBM12B, RBM14, RBM15, RBM15B, RBM17, RBM19, RBM23, RBM25, RBM26, RBM27, RBM3, RBM34, RBM39, RBM4, RBM4B, RBM5, RBM6, RBM8A, RBMX, RBMX2, RC3H1, RCAN1, RCC1, RCN2, RCOR1, RCOR3, RECQL5, REEP3, REEP4, REEP5, RELCH, REPIN1, REPS1, RER1, RETREG1, RETREG2, RETREG3, REXO4, RFC1, RFFL, RFX5, RGS20, RHPN1, RHPN2, RIC8A, RICTOR, RILPL1, RING1, RIOK1, RIOX1, RIPOR1, RMDN3, RMP64, RNASEH2A, RNASEH2C, RNF169, RNF20, RNFT2, RNH1, RNMT, RNPS1, ROCK1, RPA1, RPAP3, RPL10A, RPL12, RPL13, RPL14, RPL15, RPL17-C18orf32, RPL18A, RPL19, RPL23A, RPL24, RPL26, RPL27A, RPL3, RPL30, RPL34, RPL37, RPL4, RPLP0, RPLP2, RPP30, RPP38, RPRD1B, RPRD2, RPS11, RPS13, RPS16, RPS18, RPS2, RPS20, RPS26, RPS27A, RPS3, RPS6, RPS6KA1, RPS6KB1, RPS6KC1, RPS7, RPS8, RPTOR, RRAGC, RRAS, RRAS2, RRBP1, RRM2, RRP12, RRP15, RRP1B, RRP9, RSBN1, RSBN1L, RSF1, RSL1D1, RSRC1, RSRC2, RTCB, RTKN, RTKN2, RTN4, RUFY3, RYBP, S100A3, S100A6, SAAL1, SACK1H, SACS, SAFB, SAFB2, SAMHD1, SAP30BP, SAPCD2, SARS1, SART1, SBNO1, SCAF11, SCAF8, SCAMP3, SCAP, SCEL, SCFD1, SCLY, SCNM1, SCYL1, SCYL2, SDAD1, SDC2, SDCBP, SEC16A, SEC23IP, SEC31A, SEC61B, SEC62, SEC63, SENP3, SENP6, SEPHS2, SEPTIN11, SEPTIN2, SEPTIN5, SEPTIN7, SEPTIN9, SERBP1, SERF2, SERINC1, SET, SETD2, SETD3, SETX, SF3A1, SF3A3, SFPQ, SFSWAP, SGTA, SH3BP1, SH3BP4, SH3D19, SH3GL1, SH3KBP1, SH3PXD2A, SH3PXD2B, SHC1, SHKBP1, SHOC2, SHROOM1, SHROOM2, SHTN1, SIK3, SIN3A, SIPA1L1, SIRT1, SIRT2, SIX5, SKIC2, SLAIN2, SLC12A2, SLC12A4, SLC12A7, SLC15A4, SLC16A1, SLC17A5, SLC1A1, SLC1A5, SLC20A1, SLC20A2, SLC25A30, SLC25A42, SLC29A1, SLC2A13, SLC35A5, SLC38A5, SLC38A7, SLC39A7, SLC46A1, SLC4A1AP, SLC4A2, SLC4A4, SLC4A7, SLC5A3, SLC6A6, SLC7A6OS, SLC9A1, SLCO4A1, SLIRP, SLK, SLTM, SLX4, SMAP2, SMARCA2, SMARCA4, SMARCAD1, SMARCC1, SMARCC2, SMARCD2, SMC1A, SMC3, SMC4, SMC5, SMG5, SMG6, SMG8, SMG9, SMIM1, SMN1, SMPD2, SMTNL2, SNAP23, SNAP29, SNAPIN, SND1, SNIP1, SNRNP200, SNRNP70, SNRPA, SNRPD1, SNRPD2, SNW1, SNX11, SNX12, SNX14, SNX17, SNX19, SNX2, SNX24, SNX29, SNX3, SNX9, SOAT1, SOD3, SON, SORBS1, SORBS2, SOS1, SOX6, SP1, SP3, SPAG5, SPAG9, SPAST, SPATA13, SPATS2L, SPCS1, SPCS2, SPECC1, SPECC1L, SPEN, SPG21, SPIN1, SPN, SPP1, SPTAN1, SPTBN1, SQSTM1, SRBD1, SRC, SRCAP, SREK1, SREK1IP1, SRP14, SRP19, SRPK1, SRPK2, SRPRA, SRRM1, SRRM2, SRRT, SRSF1, SRSF10, SRSF11, SRSF2, SRSF3, SRSF5, SRSF7, SRSF9, SSH1, SSR1, SSR3, SSRP1, STAM, STAM2, STARD10, STAT1, STEAP1, STIM1, STIP1, STK10, STK11, STK24, STK3, STK39, STK4, STMN1, STOM, STRAP, STRIP1, STRN, STRN3, STT3B, STUB1, STX11, STX12, STX4, STX5, STX6, STX7, SUFU, SUGT1, SUMO1, SUN2, SUPT16H, SUPT7L, SURF2, SUZ12, SVIL, SYMPK, SYNCRIP, SYNE2, SYNJ1, SYNPO, SYNRG, SYVN1, SZRD1, TAB2, TACC1, TACC2, TACC3, TADA3, TAF12, TAF4, TAGLN, TAGLN2, TAOK1, TAOK2, TARDBP, TASOR, TASOR2, TAX1BP1, TBC1D1, TBC1D10A, TBC1D14, TBC1D15, TBC1D17, TBC1D2, TBC1D22B, TBC1D23, TBC1D25, TBC1D4, TBC1D5, TBCK, TBX15, TCEA1, TCEA3, TCEAL1, TCF20, TCOF1, TCP1, TCP11L1, TDP1, TDRD3, TEAD1, TENT4B, TERF2IP, TEX2, TEX264, TFDP1, TFG, TFPT, TGFB1I1, TGS1, THAP4, THOC2, THOC5, THRAP3, THUMPD1, THYN1, TICRR, TIMELESS, TJP1, TJP2, TK1, TKT, TLE3, TLE4, TLE5, TLK1, TLK2, TLN1, TMC8, TMCC1, TMCC3, TMED8, TMEM109, TMEM115, TMEM129, TMEM161B, TMEM181, TMEM184B, TMEM201, TMEM214, TMEM230, TMEM245, TMEM87A, TMEM87B, TMEM9, TMEM94, TMOD3, TMPO, TMSB4X, TMT1A, TMX1, TNFAIP1, TNFRSF13B, TNFRSF6B, TNIK, TNRC18, TNS1, TOM1, TOMM20, TOMM22, TOMM34, TOMM70, TOP2A, TOP2B, TOPBP1, TOR1AIP1, TOR1AIP2, TP53BP1, TP53BP2, TP53RK, TPD52, TPD52L2, TPH1, TPM1, TPMT, TPR, TPRN, TPX2, TRA2A, TRA2B, TRAFD1, TRAIP, TRAPPC9, TRIM2, TRIM22, TRIM24, TRIM25, TRIM28, TRIM3, TRIM33, TRIM56, TRIO, TRIOBP, TRIP10, TRIP12, TRIP4, TRMT10A, TRMT13, TRMT1L, TRMT2A, TRMT61A, TRPS1, TRPV4, TRRAP, TSC1, TSC2, TSC22D4, TSEN54, TSR1, TSSC4, TSTD2, TTC31, TTC33, TTC7A, TTF1, TTF2, TTPAL, TUBA1A, TUBA4A, TUFT1, TUSC2, TWF1, TXLNA, TXLNG, TXNL1, TYMS, TYSND1, U2AF2, U2SURP, UAP1, UBA2, UBA5, UBAC2, UBAP1, UBAP2L, UBE2B, UBE2E3, UBE2J1, UBE2O, UBE3A, UBE4B, UBL7, UBN1, UBR1, UBR4, UBR5, UBR7, UBXN4, UBXN7, UFD1, UFL1, UGDH, UGP2, UHRF1, UHRF2, UIMC1, UNC93B1, UPK3BL2, URI1, USF2, USO1, USP1, USP10, USP14, USP15, USP19, USP24, USP32, USP34, USP36, USP39, USP40, USP42, USP5, USP7, USP8, USP9X, UTP14A, UTP18, UTP3, UTP6, UTRN, VAMP3, VAMP4, VANGL1, VAPA, VAPB, VARS1, VAX2, VCL, VCP, VCPIP1, VDAC1, VDAC2, VIL1, VIM, VIPAS39, VIRMA, VMP1, VPS11, VPS13A, VPS13B, VPS13C, VPS13D, VPS26A, VPS35, VPS4A, VPS4B, VPS50, VPS51, VPS53, VPS72, VRK1, VRK2, VRK3, WAC, WAPL, WASHC1, WASHC3, WASHC4, WASL, WBP11, WDHD1, WDR20, WDR26, WDR43, WDR44, WDR55, WDR62, WDR70, WDR77, WDR91, WFS1, WIZ, WRAP53, WRNIP1, WTAP, WWC1, WWC2, XPC, XPO5, XPR1, XRCC4, XRCC5, XRN2, YBX1, YEATS2, YIPF6, YJU2, YLPM1, YRDC, YTHDC1, YTHDC2, YTHDF2, YWHAB, YWHAQ, YWHAZ, YY1, ZBTB20, ZBTB37, ZBTB38, ZBTB7A, ZC3H11A, ZC3H13, ZC3H14, ZC3H18, ZC3H4, ZC3H6, ZC3H7A, ZC3HAV1, ZC3HC1, ZCCHC17, ZCCHC8, ZCCHC9, ZDHHC5, ZFAND2B, ZFC3H1, ZFP36, ZFP36L1, ZFP36L2, ZFP91, ZFR, ZFYVE19, ZHX3, ZKSCAN1, ZMPSTE24, ZMYM3, ZMYM4, ZMYND11, ZNF148, ZNF217, ZNF22, ZNF316, ZNF318, ZNF407, ZNF512B, ZNF592, ZNF598, ZNF609, ZNF622, ZNF638, ZNF639, ZNF687, ZNF740, ZNF768, ZNF800, ZNF830, ZNRD2, ZRANB2, ZRSR2, ZSWIM8, ZW10, ZYX, ZZEF1, ZZZ3
